Gene lists read by software from the paper's tables and supplementary files (Rummagene). Names were converted to human gene symbols, whatever the organism studied; row order is not kept.

Genes (16): SNX9, SH3GL1, FNBP1, PSTPIP2, PSTPIP1, FCHO1, SH3GLB1, FCHO2, SH3GL2, SH3GLB2, ARHGAP26, AMPH, SH3GL3, PACSIN2, PACSIN3, PACSIN1
Column: Table_1.XLSX-Sheet1-Endocytosis
Caption: based on a literature search (19). The list of 40 MTRGs are included in **Supplementary material 1**  Click here for additional data file

Genes (6): SRGAP2, FNBP1L, BAIAP2, SRGAP3, SRGAP1, NOSTRIN
Column: Table_1.XLSX-Sheet1-Filopodia
Caption: based on a literature search (19). The list of 40 MTRGs are included in **Supplementary material 1**  Click here for additional data file

Genes (12): SNX6, XPNPEP2, SNX4, SNX1, PABPC4, ARFIP1, ARHGAP26, SNX5, ACAP2, TRIP10, SNX3, SNX2
Column: Table_1.XLSX-Sheet1-Endosome
Caption: based on a literature search (19). The list of 40 MTRGs are included in **Supplementary material 1**  Click here for additional data file

Paper: PMC9668894
